Gene lists read by software from the paper's tables and supplementary files (Rummagene). Names were converted to human gene symbols, whatever the organism studied; row order is not kept.

Genes (14): IL10, IL13, IL15, IL17A, IL18, IL2, IL3, IL4, IL5, IL6, IL9, LIF, MIF, TNF
Column: v1.xml-Table_2-Marker

Genes (13): IL10, IL13, IL15, IL17A, IL18, IL2, IL3, IL4, IL5, IL6, IL9, LIF, MIF
Column: v1.xml-Table_4-Marker

Genes (6): IL2, IL3, IL5, IL6, LIF, MIF
Column: v1.xml-Table_6-Cytokine

Paper: PMC13504630
